Paper: PMC12780064
Source: Rummagene, which extracts columns of genes from supplementary tables. Genes are given as human symbols even where the study used another organism, and not in the table's order.

Column: 41467_2025_66836_MOESM5_ESM.xlsx-EIS_gene_list-Etoposide_induced_senescence_gene_list
Genes (88): ACTN2, AGBL4, ANKRD45, APOBEC3H, ATOSB, C11orf91, C1orf116, CACNA1E, CCDC178, CCDC80, CD24, CD68, CDKN1A, CES2, CHAC1, CLSTN2, CMKLR2, CMPK2, CNTN5, COXFA4L3, CRYAB, CTNNA3, CUX2, CXCL10, CXCL11, CYP4F3, DDX60, ENKUR, FN1, FOLR3, FRMPD4, GAST, GDF15, GJA5, H4C8, HEPH, HEPHL1, HERC5, HPSE2, IFI27, IFI35, IFI44, IFI44L, IFI6, IFIT1, IFIT2, IFIT3, IGFL2, IL24, IRF7, ISG15, ISG20, KLRD1, LCE1B, LDB2, LY96, MAP1B, MFAP5, NALF1, NCALD, NCKAP5, NIBAN1, NRG3, OAS2, OASL, PANX2, PAPPA2, PLA2G4C, PLAAT4, PMAIP1, RGS2, RIMS2, RNASE7, RSAD2, SAMD9L, SELENOM, SERPINB2, SERPINB7, SLAMF7, SLC2A5, SPINK1, SPINK13, SPINK5, SPINK6, SPRR2D, SV2B, TRPM3, USH2A

Column: 41467_2025_66836_MOESM5_ESM.xlsx-Shared_SASP_genes-Shared_SASP
Genes (21): CFB, DDX60, HLA-B, HLA-C, IFI27, IFI44L, IFI6, IFIT1, IFIT2, IFIT3, IRF9, ISG15, OAS2, OASL, PARP9, PMAIP1, RSAD2, SLAMF7, STAT1, TRIM22, ZNFX1

Column: 41467_2025_66836_MOESM5_ESM.xlsx-Top_senescent_genes-Details
Genes (150): ACTN2, ADAMTSL1, ADM, AFF3, AGBL4, ANKRD1, ANKRD45, APOBEC3H, ARL14, ASTN1, ATRNL1, BANK1, C11orf91, C1orf116, CACNA1E, CARD18, CCDC178, CCDC80, CCL26, CD163L1, CD24, CD68, CDKN1A, CEACAM1, CES2, CFB, CHAC1, CHST2, CLSTN2, CLTRN, CMKLR2, CMPK2, CNTN5, COXFA4L3, CRCT1, CRYAB, CSMD3, CTNNA3, CUX2, CXCL10, CXCL11, CYP4F3, DDX60, DGKB, DNAJB2, ENKUR, FN1, FOLR3, FRMPD4, FYN, GAST, GCA, GDF15, GJA5, GNGT1, GPNMB, GRID2, GRIK2, H4C8, HDAC9, HELZ2, HEPH, HEPHL1, HERC5, HERC6, HPSE2, IFI27, IFI35, IFI44, IFI44L, IFI6, IFIT1, IFIT2, IFIT3, IGFBP3, IGFL2, IL24, IRF7, IRF9, ISG15, ISG20, KCNH1, KLHL3, KLRD1, LCE1B, LCN2, LDB2, LGALS9, LRMDA, LRP1B, LY96, MAGI2, MAP1B, MFAP5, MMP24, MRGPRX3, MYOT, NALF1, NCALD, NCKAP5, NECTIN4, NIBAN1, NID1, NRG3, NSG2, OAS2, OASL, OLR1, PANX2, PAPPA2, PATL2, PLA2G4C, PLAAT2, PLAAT4, PLD5, PMAIP1, PRDM1, PRSS23, PSCA, RGS2, RIGI, RIMS2, RNASE7, RP1, RSAD2, S100A7, SAMD9, SAMD9L, SERPINB2, SERPINB7, SGCD, SIRPB2, SLAMF7, SLC2A5, SPINK1, SPINK13, SPINK5, SPINK6, SPRR2D, SV2B, TENM2, TMCC3, TNR, TP53INP1, TRPM3, TTC29, USH2A, XAF1, ZNF385D, ZPLD1

Column: 41467_2025_66836_MOESM5_ESM.xlsx-Top_senescent_genes-Unnamed_12; 41467_2025_66836_MOESM5_ESM.xlsx-Top_senescent_genes-Unnamed_13
Genes (173): ABCA12, ABLIM3, ACYP2, ADM, AHNAK2, AOX1, APOBEC3H, APOL2, APOL6, AREG, ARL14, ATOSB, B2M, BCL2L1, BCL9L, BIRC3, BST2, C11orf91, C18orf32, C1orf116, CCDC80, CD163L1, CD24, CD59, CD68, CDKN1A, CES2, CFB, CHAC1, CHST2, CMKLR2, CMPK2, COL17A1, COXFA4L3, CPEB4, CRYAB, CSMD3, CST3, CUX2, CXCL11, CYP4F3, DDX60, DDX60L, DNAJB2, DNAJB4, DTX3L, ENKUR, EPGN, F3, FAM177B, FAP, FN1, FOLR3, FOSL2, FXYD3, FYN, GABARAPL1, GBP3, GCA, GDF15, GPRC5A, GRAMD2B, GSN, H4C8, HDAC9, HELZ2, HERC5, HERC6, HLA-A, HLA-B, HLA-C, HLA-F, IFI27, IFI35, IFI44, IFI44L, IFI6, IFIH1, IFIT1, IFIT2, IFIT3, IL1A, IL1B, IL24, IRF7, IRF9, ISG15, ISG20, KCNQ3, KRT6B, LCE1B, LCN2, LURAP1L, LY96, MAP1B, MDM2, MGLL, MMP24, MR1, MRAS, MRGPRX3, NALF1, NCKAP5, NECTIN4, NIBAN2, NRCAM, NT5E, NUPR1, OAS1, OAS2, OAS3, OASL, PANX2, PAPPA2, PARP9, PCSK1N, PDZK1IP1, PLAAT4, PLCH2, PLD5, PLSCR1, PMAIP1, POLD4, PRDM1, PSCA, RGS2, RIGI, RNASE7, RRM2B, RSAD2, SAMD9, SAMD9L, SAT1, SDC4, SDCBP2, SELENOM, SERPINB2, SERPINB7, SERPINE1, SH3TC2, SHFL, SIRPB2, SLAMF7, SLC2A5, SLC30A1, SLFN5, SP110, SPINK5, SPINK6, STAT1, STAT2, SUGCT, TAF13, TCEAL3, TENT5A, TINF2, TMCC3, TMEM265, TMEM40, TNFSF9, TP53I3, TP53INP1, TRANK1, TRIM22, TRIML2, TRNP1, TXNIP, UBE2L6, VAMP5, VGLL3, YPEL5, ZC3HAV1, ZNFX1
